Paper: PMC7332729
Gene lists read by software from the paper's tables and supplementary files (Rummagene). Names were converted to human gene symbols, whatever the organism studied; row order is not kept.

Column: Data_Sheet_9.XLS-TFs_and_mRNA-TF
Caption: More than 20,000 TF-mRNA pairs containing 49 TFs and 4,097 mRNA targets were identified (**Supplementary File S9**)  Lists of the TF-mRNA interactions  Click here for additional data file
Genes (48): BAZ2A, CIC, CREB3L1, CUX2, DMRT2, DPF2, E2F7, EAF2, EBF3, FOXJ1, FOXK2, FOXP4, GRHL2, GTF2I, GTF3A, HINFP, HMGA1, HNF4A, HOXA3, HOXA5, HOXB6, HSF1, ID2, KAT7, LHX6, MEF2D, MSC, NR2F1, NR2F2, NR2F6, PIAS3, PPARD, PRDM15, PRDM4, RARG, RORA, SATB1, SETDB1, SMAD2, SMAD9, TBX3, TCF7L1, WIZ, ZBTB2, ZNF384, ZNF410, ZNF629, ZXDC

Column: Data_Sheet_3.XLS-NE35_vs_RE35-Gene_symbol
Caption: and 252 DEGs (NE vs. RE) were identified at 55 and 90 dg, respectively (**Supplementary File S3**)  Details of the DE genes identified between NE and RE group at different stages  Click here for additional data file
Genes (495): A1CF, ABAT, ABCC2, ABHD3, ACAN, ACE, ADGRF1, AFP, AGL, AGMAT, AGXT, AGXT2, AHSG, AKR1C3, ALDH1A1, ALDH1L1, ALDOB, ALX1, AMBP, AMIGO2, AMN, ANKS4B, ANO2, ANPEP, ANXA10, ANXA13, AOAH, AOC1, AP1M2, AP5B1, APOM, AQP2, AQP7, ARHGAP27, ARHGEF16, ARL4D, ASB13, ASPDH, ASS1, ATP1B1, ATP2A3, ATP5MK, ATP5PF, ATP6V0A4, ATP6V0D2, ATP6V1B1, ATP6V1C2, BATF2, BBOX1, BHMT, BICDL2, BLVRB, BPI, BSND, BSPRY, C10orf67, C16orf89, C1orf210, C21orf91, C3, C3AR1, C6, C6orf52, C7, CA12, CA2, CA4, CA7, CACNG5, CALB1, CAMSAP3, CASR, CBX7, CCDC183, CCDC198, CCL28, CCNJL, CD200R1L, CD24, CD79B, CDA, CDCP1, CDH1, CDH16, CDH3, CDHR2, CDHR5, CEACAM18, CELSR1, CEND1, CFAP221, CFAP43, CFAP52, CFI, CGN, CHCHD10, CHDH, CHGA, CHMP4C, CILP2, CLDN10, CLDN16, CLDN19, CLDN3, CLDN4, CLDN6, CLDN8, CLEC11A, CLEC18A, CLIC5, CLMB, CNKSR1, CNMD, COL11A2, COL2A1, COL4A3, COL4A4, COL9A1, COL9A2, COLEC11, COX7A1, COX8C, CPB2, CPLX1, CPNE4, CRACR2B, CRB3, CST6, CTSC, CUBN, CYP11A1, CYP17A1, CYP24A1, CYP27B1, CYSTM1, DACT2, DAO, DCDC2, DCLK3, DDC, DDN, DIO1, DMGDH, DMTN, DMXL2, DNAI3, DNAJC6, DNASE1L3, DPEP1, DPYS, DRD2, DSC2, DSP, EFCAB12, EGF, EHF, ELF3, ELF5, EML5, EMX1, ENPP3, ENPP5, EPB41L4A, EPCAM, EPHA1, EPS8L2, ESRP1, ETNK2, EVX2, F10, F2, F2RL1, F5, FA2H, FAM167B, FAM3B, FAT2, FBP1, FBP2, FBXO41, FGD3, FLT4, FMO1, FMO5, FOS, FOXI1, FOXJ1, FRK, FRMD1, FTCD, FXYD2, FXYD4, GAD2, GALC, GATA2, GATA3, GATA4, GATA5, GATA6, GATM, GC, GCNT2, GGT5, GLB1L2, GLP2R, GNMT, GPX3, GRB7, GRHL2, HAO1, HAO2, HAS1, HERC5, HGFAC, HHLA2, HKDC1, HNF1A, HNF1B, HNF4A, HOXB5, HOXB6, HOXB7, HOXB8, HOXB9, HOXD1, HOXD12, HOXD13, HPN, HRG, HSD17B2, HSF4, IBSP, IER2, IER3, IGDCC3, IGSF5, IL1B, ILDR1, INSL3, ISL1, ITGA3, ITIH1, IYD, JAKMIP1, JUNB, KCNE3, KCNH3, KCNJ1, KCNJ10, KCNJ15, KCNJ16, KCNJ5, KCNK5, KCNU1, KCNV1, KIF12, KL, KLHDC7A, KLHL14, KMO, KNG1, KRT1, KRT18, KRT19, KRT35, KRT8, KSR2, LAD1, LDHD, LEAP2, LHX1, LHX9, LRRC19, LRRC71, LRRC8E, LSR, LTC4S, LY9, LYPD1, MAB21L3, MAL, MAL2, MARCO, MARVELD2, MATN1, MATN4, MCCD1, MCRIP2, MEP1B, MFSD6, MISP, MKRN2OS, MOGAT2, MSX1, MUC20, MYO5B, MYO5C, MYOZ3, MYRF, NAALADL1, NAGS, NEB, NHERF1, NHERF4, NKX3-1, NOSTRIN, NOXA1, NPHS2, NPL, NR1H4, NR1I2, NR5A1, NUAK2, OC90, OGDHL, OLFM4, OSTN, OTOGL, OVOL1, PADI4, PALM3, PAQR5, PARP9, PAX2, PAX8, PCK1, PCK2, PDE1A, PDE6A, PDILT, PDYN, PGCKA1, PIK3IP1, PIPOX, PLCB2, PLCH1, PLEKHA7, PLEKHD1, PLG, PLLP, PLPP2, PNLIPRP2, PNPLA3, PODXL, POU2F3, POU3F3, PPL, PPP1R3A, PRKCQ, PRKCZ, PROC, PRODH2, PRR15, PRR15L, PRSS8, PSORS1C2, PTGES, PTGS2, PTPRO, PVALB, RAB19, RAB25, RAP1GAP2, RASAL1, RASGRF1, RASL10A, RASSF10, RASSF7, RBM47, RBP5, REC8, REN, RGL3, RGS6, RHCG, RHPN2, RIPK4, RUNDC3A, SACK1B, SALL3, SBSPON, SCIN, SCN4A, SCNN1A, SCNN1G, SCRN1, SDSL, SEC14L3, SERPINA5, SERPINC1, SERPINF2, SGK2, SGPP2, SLC12A1, SLC13A1, SLC16A12, SLC16A6, SLC16A9, SLC19A3, SLC1A1, SLC22A12, SLC22A8, SLC23A1, SLC27A2, SLC28A1, SLC28A2, SLC2A12, SLC2A2, SLC30A2, SLC38A3, SLC39A5, SLC39A8, SLC47A2, SLC4A4, SLC4A8, SLC4A9, SLC51B, SLC5A10, SLC5A12, SLC5A6, SLC5A9, SLC6A19, SLC7A7, SLC7A8, SLC7A9, SMIM24, SMLR1, SNORC, SNTG1, SOD3, SORD, SPHK1, SPINT2, SPTLC3, SSUH2, ST14, STAP2, STAR, STARD10, STON2, STX3, STXBP2, SULT1C4, SUSD2, SUSD3, SYPL2, TAAR1, TARS3, TBATA, TC2N, TCF21, TCF23, TF, TFCP2L1, TINAG, TINAGL1, TJP3, TKTL1, TMEM125, TMEM140, TMEM144, TMEM171, TMEM174, TMEM176A, TMEM213, TMEM252, TMEM61, TMPRSS2, TMPRSS7, TNFSF10, TNP2, TRIM58, TRPM6, TRPV6, TSPAN1, TSPAN33, TST, TSTD1, TTC29, TTC36, UNCX, UPK1B, UPK3A, USH1C, VAV3, VIL1, VNN1, VWDE, WFDC2, WT1, YIPF7, ZFAND4, ZFP42, ZIC2, ZMYND10

Column: Data_Sheet_3.XLS-NE55_vs_RE55-Gene_symbol
Genes (223): ABAT, ACP5, ADAMTS1, AGT, AK8, ALCAM, ANG, ANKDD1A, ANKRD12, AQP1, ART3, ASIC4, ATF3, ATP1B1, B3GALT4, BHLHE41, C18orf54, C1QL4, C9orf153, CALML6, CCAR1, CCDC186, CCDC82, CCPG1, CDC34, CDHR1, CDYL2, CEP120, CES3, CFAP210, CFAP300, CFAP90, CHL1, CLCA1, CLIC5, CNTN4, COL1A1, CORT, CTU1, CUZD1, CWF19L2, DDX51, DIO2, DKK2, DLK2, DMXL2, DNAAF4, DNTTIP2, EEA1, EGF, EIF5B, ELAPOR2, EMX2, EPX, ESF1, ESPNL, ETNK2, FAM161A, FAM184A, FAM185A, FAM43B, FBP2, FGD4, FGFR1OP2, FLRT3, FMO1, FRMD1, FRMD5, FXYD2, GADD45B, GALNT15, GAS2, GDF10, GJD2, GJD4, GOLGA4, GOLGA7B, GORAB, GPN3, GPR37L1, GPT, GRXCR1, GTF2F2, H1-5, H2AC21, HCN2, HS3ST2, IDO1, IGSF6, ISM1, ITGA8, KCNK12, KCNQ5, KCNT2, KDM7A, KERA, KIAA0040, KIF20B, KLF9, KLHL33, KRT13, KTN1, LAMA3, LARGE2, LGALS13, LGI3, LGR5, LHX8, LMLN, LMOD3, LMTK1, LRRC30, LUM, LUZP2, LYSMD2, MAP2, MAP4K1, MAPK6, MEF2B, MME, MMRN2, MPP3, MYH1, NECAB3, NEMF, NEXN, NR1D2, NSRP1, NUCB2, NUDT22, ODR4, OSTN, OVGP1, PAQR4, PARP14, PAX1, PAX6, PDIK1L, PDK4, PEBP4, PHYHD1, PHYHIPL, PI15, PIERCE1, PIM3, PLA2G4F, PLEKHH2, PLXNA2, PLXNB1, POSTN, PPM1J, PPP1R3A, PRSS56, PRSS8, PSIP1, PSMB8, PTCHD3, PTHLH, PTN, PTPN3, PYGO1, RAB20, RBP5, REEP6, RGS1, RIDA, RIMS4, RNF139, ROCK1, ROMO1, RPL36, RPL38, RPS28, RUNDC3B, S100A7, SCIN, SEC62, SELP, SENP7, SGO1, SGO2, SLC22A4, SLC24A2, SLC30A5, SLC39A14, SLC44A5, SLC45A3, SLIT1, SLN, SMC3, SMC4, SMPD3, SNCG, SNX32, SPATA21, SPOCK3, STEAP3, STON2, STOX1, STYK1, SYT9, TAC3, TANK, TBK1, TDRD1, TERT, TMEM158, TMEM177, TMEM52, TMEM53, TMOD4, TOMM7, TRDN, TRIM63, TRPM6, TUBA3D, TUBB2B, UBE2L6, USP8, VIPR2, XIRP2, ZBBX, ZNF354C

Column: Data_Sheet_3.XLS-NE90_vs_RE90-Gene_symbol
Genes (160): ACAN, ACTMAP, ADAMTS1, ADCY10, ADH7, ANKRD11, ANO2, ASIC2, ATF6B, B3GAT1, BACH1, BARX2, BEX4, BTBD8, C12orf57, C15orf62, C16orf96, CAMK2B, CASZ1, CELA2A, CEND1, CENPL, CHAD, CHGA, CIBAR2, CILP2, CLEC19A, CLIP4, CNNM4, COL11A1, COL11A2, COL2A1, COL9A1, COL9A2, COMP, COPS9, CORT, COX6C, CREBBP, CUX2, CYP26B1, CZIB, DCAF10, DCLRE1C, DCTN5, DDX43, DENND1C, DPT, DUOX1, EFNB3, ELAVL3, EMC6, FAM167B, FAM180A, FAM180B, FAM8A1, GBP4, GSTM3, GTPBP8, HCLS1, HEG1, HOXA11, IFI35, ITGB4, KCTD12, KIRREL2, KLF5, KNDC1, LCN2, LPAR3, LRRC39, LRRN2, LTBP2, MACIR, MATN1, MEF2A, MIEN1, MPST, MYL11, MYL4, MYL6, NBEAL2, NEDD8, NIBAN3, NME2, NR4A1, OSBP2, PCDHGA12, PCDHGB5, PDPK1, PHF21B, PLTP, POLR1D, POLR2F, POU3F1, PRADC1, PRPH, PRR22, RAB20, RAB3C, RASGRF2, RBAK, RBKS, RBP5, RNF32, RNF43, ROMO1, RPL23, RPL36, RPL36A, RPL38, RPP25, RPS15, RPS17, RTN1, RUNX2, S100A1, SDHC, SETD9, SLC25A45, SLC35E3, SLCO1A2, SLIT1, SMCO3, SNCG, SNED1, SNRPD2, SNRPE, SNRPG, SPTA1, SS18L2, STMN1, STMN2, TAGLN3, TASOR2, TDRD9, TENM2, TMCC3, TMEM176B, TMEM40, TMEM59L, TNNC1, TREX1, TRIM69, TRMT112, TSHZ3, TTC39B, TTC7A, TTLL8, TUBB3, USF3, USH1G, VAMP8, VASN, WDR90, WIF1, WNT2B, WWOX, XRCC3, ZBED2

Column: Data_Sheet_7.XLS-miRNA_and_mRNA_interactions-gene_1
Caption: 65 miRNAs and 2,505 mRNAs were identified and found to be modulated following MCR (**Supplementary File S7**)  miRNA-mRNA regulatory pairs and critical signaling pathways identified during the prenatal muscle development  Click here for additional data file
Genes (2013): AAAS, AAGAB, AAR2, ABCB10, ABCB8, ABCB9, ABCF3, ABCG4, ABHD1, ABHD11, ABI3, ABITRAM, ABL1, ABTB3, ACACB, ACAD9, ACADL, ACADS, ACADSB, ACADVL, ACAP3, ACD, ACE, ACO2, ACOX1, ACOX3, ACP4, ACSL1, ACSM5, ACSS2, ACTN1, ACTN2, ACTR1A, ACTR1B, ACVR1B, ADAM19, ADAMTS10, ADAMTS12, ADAMTS15, ADAMTS2, ADAMTS4, ADAP2, ADAR, ADARB2, ADCY2, ADCY3, ADCY5, ADGRA2, ADGRD1, ADGRF5, ADHFE1, ADM, ADM2, ADPRS, ADRA1D, AEN, AFAP1L1, AFAP1L2, AFDN, AFG3L2, AGAP3, AGBL5, AGER, AGPAT1, AGXT, AHCYL1, AHNAK, AIMP1, AIMP2, AK1, AK3, AKAP11, AKAP13, AKT1S1, AKT2, AKT3, ALDH1A2, ALDH1L2, ALDH4A1, ALDOB, ALDOC, ALG14, ALG6, ALKBH5, ALKBH7, ALMS1, AMBRA1, AMFR, AMHR2, AMMECR1L, AMT, ANAPC15, ANK1, ANK3, ANKRD1, ANKRD27, ANKS3, ANO5, ANPEP, ANTKMT, ANTXR1, ANXA8, AP1B1, AP1G1, AP1M1, AP1S1, AP2M1, AP3M2, AP3S2, AP5Z1, APBB1, APH1A, APIP, APLF, APOA1, APOA5, APPL2, AQP4, AQP9, AREL1, ARFIP1, ARHGAP1, ARHGAP25, ARHGAP30, ARHGAP31, ARHGAP32, ARHGAP35, ARHGAP44, ARHGAP45, ARHGDIB, ARHGEF2, ARID3A, ARID5A, ARID5B, ARK2N, ARL10, ARL6IP1, ARL6IP5, ARMH3, ARRB1, ARRDC2, ARSD, ART1, ART4, ARVCF, AS3MT, ASAP2, ASB5, ASB8, ASIC2, ASPHD2, ASXL1, ATAT1, ATCAY, ATF3, ATG13, ATG4D, ATOSB, ATP10D, ATP1B1, ATP2A3, ATP5F1E, ATP5MJ, ATP5PF, ATP6V0A1, ATP6V0D1, ATP6V1B1, ATP6V1D, ATP6V1G2, ATP9A, ATRN, AVPI1, AXIN1, B2M, B3GAT1, B3GAT2, B3GNT3, B4GALT1, B4GALT3, B4GALT7, BACE1, BACH2, BAIAP2L2, BAK1, BAZ1B, BAZ2A, BCAM, BCL2L12, BCL2L15, BCL3, BCL9, BCR, BEND6, BHLHE40, BHLHE41, BICDL1, BIN3, BLCAP, BLOC1S5, BLZF1, BMAL1, BMP1, BMP3, BMP6, BMP7, BMPER, BMPR2, BNIP1, BORA, BORCS8, BRAT1, BRD3, BRD4, BRF2, BRINP2, BST1, BTBD19, BTBD2, BTBD9, BTG2, BTNL3, BTRC, C11orf52, C19orf25, C19orf47, C1QC, C1QTNF6, C1orf21, C1orf50, C1orf54, C2, C2CD2, C2orf72, C5AR1, C6orf62, C8G, CA1, CA10, CA2, CAB39L, CABLES1, CABLES2, CACNA1I, CACNB1, CACNB2, CACNB3, CACNG1, CACNG4, CACNG6, CACNG7, CADM4, CALCR, CALM1, CALU, CAMK4, CAMKK2, CAMKV, CAMSAP1, CAP1, CAPN15, CAPN5, CARD19, CARHSP1, CARNS1, CARTPT, CASC3, CASP10, CASP2, CASQ2, CATSPER4, CAV1, CBFA2T2, CBLN2, CBLN3, CBLN4, CBX1, CBX2, CCAR2, CCDC102A, CCDC124, CCDC149, CCDC15, CCDC170, CCDC25, CCDC62, CCDC69, CCDC8, CCDC81, CCDC86, CCK, CCKAR, CCL21, CCN5, CCND3, CCNF, CCNJL, CCNK, CCNT1, CCNY, CCR5, CCR7, CCSER2, CD101, CD109, CD2, CD244, CD300LG, CD34, CD38, CD3D, CD3G, CD4, CD44, CD59, CD5L, CD79B, CD82, CD84, CD8B, CD93, CDAN1, CDC20, CDC25B, CDC37L1, CDC42BPB, CDC42EP2, CDC42SE1, CDC5L, CDCA5, CDCP1, CDH24, CDIP1, CDIPT, CDK4, CDK6, CDON, CDR2L, CEBPD, CELF3, CEND1, CENPM, CENPO, CEP164, CEP19, CEP41, CEP43, CEP85, CERS2, CERS4, CFAP410, CHAC1, CHCHD10, CHCHD3, CHMP1A, CHMP6, CHRNA3, CHRNB2, CHST10, CHST3, CHURC1, CIAPIN1, CKM, CKS2, CLCN2, CLCN6, CLDN16, CLDN18, CLEC3B, CLIC5, CLIP3, CLMN, CLPB, CLSTN2, CMPK2, CNKSR1, CNN2, CNNM1, CNNM2, CNOT11, CNOT3, CNP, CNPPD1, CNTF, CNTFR, CNTN1, COL9A2, COLGALT2, COPG2, COPS7B, COPZ1, COQ8A, COQ9, CORO2A, CPED1, CPNE3, CPNE5, CPPED1, CPT2, CRAMP1, CREB3L3, CRIM1, CRKL, CRLF2, CRLF3, CRP, CSDC2, CSK, CSNK1E, CSNK1G2, CSNK1G3, CSNK2A2, CSPP1, CSRP1, CTDSPL, CTIF, CTNND1, CTTNBP2NL, CUBN, CUL2, CUL4A, CUX2, CXCR5, CYB561D1, CYB5A, CYB5R3, CYBC1, CYBRD1, CYFIP2, CYGB, CYP1A1, CYP1A2, CYSLTR2, CYSTM1, CYTH4, DAB1, DAGLA, DBNDD1, DBNL, DCAF13, DCAKD, DCBLD1, DCP1A, DCUN1D4, DDIT3, DDIT4L, DDOST, DDR1, DDX21, DDX31, DDX39A, DDX42, DDX46, DDX55, DENND1C, DENND2A, DES, DESI2, DGCR2, DGKZ, DHCR24, DHRS3, DHRS7, DHX58, DHX8, DIO2, DIP2B, DIS3, DIXDC1, DLL4, DMAC2L, DMRT2, DMTN, DNAJB5, DNAL4, DNMBP, DNTTIP1, DNTTIP2, DOCK5, DOK4, DOLPP1, DPF2, DPP6, DPYD, DPYSL2, DPYSL4, DRAXIN, DRC4, DTNBP1, DTX2, DTX4, DUOX2, DUSP1, DUSP26, DUSP3, DUSP4, DVL3, DYRK1B, E2F1, E2F3, E2F5, E2F7, EARS2, EBF3, ECHDC3, ECI2, ECPAS, EDC3, EDNRA, EEF1AKMT3, EEF2K, EEIG1, EFHD1, EFHD2, EFNA1, EFNB3, EGFL7, EGFL8, EGLN3, EHD2, EIF1, EIF2B1, EIF2S1, EIF4A3, EIF4EBP1, EIF5B, ELMO1, ELMO2, ELMOD3, ELOVL1, EMC10, EMC4, EMC9, EMILIN2, ENDOD1, ENDOG, ENOPH1, ENSA, ENTPD6, ENTREP1, EPAS1, EPHA2, EPHA8, EPHB3, EPHB4, EPM2A, EPS15L1, EPS8L2, ERBB2, ERCC4, ERG, ERMARD, ERN1, ESRRA, ESYT1, ETF1, ETFB, ETV5, ETV6, EVI5L, EXOSC1, EXT2, EXTL3, EYA3, F11R, F2R, F2RL2, FAAP100, FADS1, FAF2, FAIM2, FAM110A, FAM114A1, FAM117B, FAM124A, FAM131A, FAM131B, FAM149A, FAM162B, FAM163B, FAM167B, FAM171A1, FAM174B, FAM174C, FAM20B, FAM219B, FAM222B, FAM234B, FAM47E-STBD1, FAM53B, FAM76A, FAM78A, FAM89A, FAN1, FARSA, FAS, FBH1, FBP1, FBRS, FBXL16, FBXL19, FBXL5, FBXL7, FBXO21, FBXO42, FBXO44, FCER1G, FCHSD1, FDXACB1, FERMT1, FEZ2, FGF1, FGF14, FGF23, FGFR4, FHIP2B, FIBP, FIRRM, FKBP8, FKBP9, FLNC, FLVCR1, FLYWCH1, FMO1, FMO5, FMOD, FN3K, FNBP1, FNBP1L, FNDC5, FNTA, FOLR1, FOS, FOXJ1, FOXK2, FOXP4, FRAS1, FRMD1, FRZB, FXR2, FYB1, FYN, FZD6, FZR1, G0S2, GAB1, GABARAPL2, GABBR1, GABRB1, GAD2, GADD45B, GADD45G, GALK2, GALM, GALNT10, GALNT16, GANC, GAREM1, GART, GASK1B, GATA2, GATAD2A, GATD1, GCA, GCC1, GCK, GCLC, GCN1, GCNT2, GCNT4, GDE1, GDF10, GDF11, GDF2, GDPD5, GET3, GFAP, GFM1, GGCX, GGTA1, GINS3, GINS4, GIPC1, GIPC2, GJA5, GLB1L2, GLI2, GLIS2, GLO1, GLRX5, GLUL, GM2A, GMPR, GNA11, GNA12, GNA15, GNAI1, GNB1L, GNB3, GNB5, GNG11, GNG2, GNPTG, GOLGB1, GORASP1, GOT1, GPA33, GPALPP1, GPATCH11, GPATCH2, GPC1, GPD1, GPR155, GPR162, GPRC5D, GPX2, GRAMD1A, GRAP2, GRB10, GRB7, GREB1L, GRHL2, GRHPR, GRK2, GRK5, GRWD1, GSPT1, GSS, GSTZ1, GTF2I, GTF3A, GTPBP1, GUCD1, GYS1, HACD2, HACD3, HACL2, HADHA, HADHB, HAPLN3, HAVCR2, HCRT, HDAC3, HDAC4, HDDC3, HDGF, HEPACAM, HERC6, HEY2, HGSNAT, HHAT, HHLA2, HIC2, HIF3A, HINFP, HINT3, HIP1, HIVEP2, HMGA1, HMGCR, HMGCS1, HMGN2, HMGXB4, HNF1B, HNF4A, HOGA1, HOXB9, HPCAL4, HPDL, HPN, HPS5, HPSE, HR, HRH1, HSD17B1, HSD17B13, HSD3B7, HSDL1, HSF5, HSP90AB1, HSPA12A, HSPA4, HSPB6, HSPB7, HSPB8, HTR7, HTRA3, HTRA4, HVCN1, HYOU1, IBA57, ICAM1, IDH2, IDH3A, IDH3B, IDNK, IER3, IFI44, IFITM1, IFRD2, IFT54, IGDCC4, IGF1, IGF1R, IGFBP5, IGSF3, IGSF6, IKBKB, IL10RA, IL11RA, IL15RA, IL17D, IL17RC, IL17RD, IL17RE, IL20RB, IL22RA2, IL7R, IL9R, ILF2, ILK, IMPA2, IMPACT, IMPDH1, INIP, INPP4A, INPP5A, INPPL1, INSIG1, INSR, INSYN2A, INTS11, IP6K1, IQSEC1, IREB2, IRF1, IRF2, IRF5, IRGQ, ISG20L2, ISLR, ITGA5, ITGB1, ITGB3, ITM2C, ITPA, ITPK1, ITPKA, ITPR3, IVD, JADE1, JAG1, JAML, JMJD4, JPH1, JUN, JUNB, KANK3, KANSL1, KAT7, KATNAL1, KAZN, KCNAB1, KCNAB2, KCNAB3, KCNB1, KCNC3, KCNE3, KCNH2, KCNH3, KCNIP2, KCNIP3, KCNJ14, KCNJ3, KCNJ5, KCNJ9, KCNK5, KCNK6, KCNQ5, KCNT1, KCTD10, KCTD14, KCTD6, KCTD7, KDELR3, KDM2A, KDR, KDSR, KEAP1, KGD4, KHNYN, KIAA1191, KIAA1549L, KIAA1671, KIF24, KIF3B, KL, KLF10, KLF13, KLF16, KLF3, KLF6, KLF9, KLHDC8B, KLHL18, KLHL21, KLHL42, KLHL6, KLRG2, KPNB1, KRR1, KRT5, KRT82, KY, KYAT3, L3MBTL2, LAMC3, LARP4, LBX1, LCK, LCLAT1, LDAH, LDB1, LDLRAD3, LENG8, LFNG, LGI3, LGR6, LHFPL4, LHX6, LIMS2, LIN52, LIPE, LIPG, LMCD1, LMNB2, LMO7, LMTK2, LPAR2, LPCAT1, LPCAT3, LRATD1, LRFN2, LRIG1, LRP11, LRRC1, LRRC20, LRRC41, LRRC8A, LRRC8B, LRRFIP2, LSAMP, LSS, LTA, LTBP3, LTC4S, LTO1, LUC7L, LUZP1, LUZP2, LY6H, LY9, LYPD1, LYPD3, LYPD6, LYPLA2, LYSMD1, LYSMD4, LZIC, LZTR1, MAFB, MAFF, MAGI3, MAK16, MAMDC4, MAML1, MAML3, MAMSTR, MAP1B, MAP1LC3A, MAP1S, MAP2, MAP2K4, MAP3K14, MAP3K8, MAP4K4, MAPK10, MAPK12, MAPK14, MAPK4, MAPK8IP1, MAPKAPK3, MAPT, MARCKS, MARCO, MAT1A, MATK, MAZ, MBNL1, MBOAT2, MBOAT7, MBTD1, MBTPS1, MC2R, MCAM, MCF2L, MCFD2, MCM2, MCM3, MCM3AP, MCRIP2, MCUR1, MDH2, MED10, MED15, MED28, MED9, MEF2A, MEF2D, MEGF8, MEGF9, MEN1, MESD, MEST, METTL21A, METTL3, METTL9, MFAP2, MFN2, MFSD12, MFSD6, MGAT5B, MGLL, MICU1, MIDN, MIEF1, MIER2, MKRN1, MKRN2, MLC1, MLF1, MLLT3, MLXIP, MMACHC, MMP11, MMP15, MMP2, MMP23B, MMP25, MMRN2, MNDA, MOCS1, MOGAT2, MORC2, MPND, MPP2, MPZL2, MRAP2, MRAS, MRC2, MRM3, MRPL10, MRPL14, MRPL17, MRPL19, MRPL24, MRPL32, MRPL35, MRPL48, MRPL9, MRPS10, MRPS2, MRPS5, MS4A2, MSC, MSL1, MSRB2, MSRB3, MST1, MTCH1, MTF2, MTFR1L, MTHFR, MTMR3, MTMR4, MTR, MTREX, MTRR, MVK, MYCN, MYEF2, MYH10, MYO1E, MYOC, MYOD1, N4BP1, NAA35, NAA40, NAAA, NACA, NACC1, NAGS, NAPA, NAPB, NARF, NAV1, NBR1, NCAM1, NCAPG, NCAPH2, NCF4, NCKAP5L, NCLN, NCOA5, NCOA7, NDUFB10, NDUFS1, NDUFS6, NECAP2, NECTIN3, NEDD4L, NEDD9, NEK2, NEK6, NEK9, NELFA, NELFB, NELFCD, NEO1, NEU3, NEURL1, NFAT5, NFATC2IP, NFKBIA, NFKBIE, NHERF1, NHSL1, NHSL3, NIBAN2, NIPSNAP1, NISCH, NKAIN1, NKIRAS2, NKX3-2, NLK, NMI, NMT1, NMT2, NOC4L, NOL3, NOL9, NOLC1, NOP53, NOP9, NOS3, NOSIP, NOTCH3, NOVA2, NPEPL1, NPPC, NPTN, NR1D2, NR1H2, NR2F1, NR2F2, NR2F6, NR3C1, NR4A1, NR4A2, NR5A2, NREP, NRF1, NRIP3, NRM, NRP1, NSD3, NSUN2, NSUN5, NT5C, NT5DC2, NTN4, NTNG1, NTNG2, NUAK1, NUDCD2, NUDT18, NUDT4, NUMBL, NUP214, NXN, NXPH3, NYAP1, OAF, OAZ2, ODAD1, ODF2, OLFM1, OPALIN, ORAI1, OSGIN2, OTUB1, OTUB2, OTULIN, OXCT1, OXTR, P3H2, PACC1, PACS1, PACSIN1, PACSIN2, PADI2, PAFAH2, PAIP2B, PAK4, PANX2, PAOX, PAPSS2, PAQR6, PAQR7, PAQR8, PARD6G, PARL, PARN, PARP11, PATL1, PCDH12, PCK1, PCNX3, PCSK7, PCSK9, PDE4A, PDE4B, PDE4D, PDE4DIP, PDE7A, PDE7B, PDE8B, PDE9A, PDGFC, PDK2, PDK4, PDLIM5, PEBP1, PEBP4, PECAM1, PEF1, PELI3, PER1, PFKM, PHACTR4, PHC2, PHF1, PHF2, PHKG2, PHLDA3, PHLDB3, PHRF1, PI15, PI4K2A, PIANP, PIGH, PIGQ, PIK3C2B, PIK3CG, PIK3IP1, PIK3R1, PIK3R5, PIKFYVE, PIM1, PINK1, PIP4K2A, PITHD1, PITPNM2, PKD1, PKDCC, PKN3, PLAA, PLAT, PLCD3, PLCE1, PLCG1, PLCH2, PLEK2, PLEKHA7, PLEKHA8, PLEKHB2, PLEKHH1, PLEKHM2, PLEKHS1, PLIN5, PLLP, PLOD1, PLPP2, PLPP5, PLXNC1, PMEPA1, PMF1, PMS2, PNPLA2, POC5, PODXL, POFUT1, POLB, POLDIP2, POLM, POLR1A, POLR1C, POLR2B, POLR3G, POLR3GL, POLR3H, POMGNT1, POP5, POPDC2, PPARD, PPCDC, PPCS, PPIE, PPME1, PPP1CA, PPP1R10, PPP1R14C, PPP1R15B, PPP1R17, PPP1R18, PPP1R3B, PPP1R9B, PPP2R5A, PPP2R5B, PPP2R5D, PPP3CB, PPP4R3B, PPP4R4, PPP5C, PRAM1, PRCC, PRCP, PRDM15, PRDX6, PRF1, PRKAA2, PRKAB2, PRKACA, PRKG2, PRMT2IP, PRMT8, PROSER2, PRPF31, PRR14L, PRR3, PRR5, PRR5L, PRRG2, PRRT1, PRRT2, PRRX2, PSMB8, PSMC3, PSMC5, PSMD7, PSMD8, PSTPIP2, PTBP1, PTCD3, PTCH1, PTGDR2, PTGIR, PTGIS, PTGS1, PTK7, PTPA, PTPN1, PTPN11, PTPN5, PTPN9, PTPRN, PTPRU, PVALB, PVRIG, PYGM, PYGO2, QDPR, QNG1, R3HDM4, RAB10, RAB11A, RAB11B, RAB11FIP4, RAB11FIP5, RAB22A, RAB32, RAB3B, RAB3D, RAB4A, RAB5B, RAB7B, RAB8B, RABGEF1, RAC2, RAD9A, RAI14, RALB, RALGDS, RALY, RAMP1, RANGAP1, RAP1GDS1, RAPGEF1, RAPGEF5, RARG, RARRES2, RASAL1, RASGEF1A, RASGRP3, RASL11B, RASSF2, RASSF5, RBBP4, RBM19, RBM38, RBPJ, RCC1, RCC1L, RCC2, RCOR2, RCSD1, RDH11, RDH14, RECK, REEP1, REEP5, RELA, RELL1, RELT, REST, RET, RETREG1, RETREG2, REV1, REXO4, RFC5, RFFL, RFLNA, RFWD3, RGL2, RGP1, RGS1, RGS14, RGS4, RHCG, RHOB, RHOC, RHOF, RHOJ, RHOU, RHOV, RIDA, RILP, RIMS2, RIMS4, RIPK1, RIT1, RMI2, RMND5A, RMND5B, RND1, RND2, RNF114, RNF121, RNF122, RNF14, RNF144B, RNF19A, RNF2, RNF215, RNF38, RNF44, RNF7, RNFT2, RNPEPL1, ROBO4, ROR1, RORA, RPL31, RPS27L, RPS6KA2, RPS6KC1, RRAS, RREB1, RRP1B, RRP8, RSL24D1, RTF1, RUNX2, RUNX3, RUSC2, RWDD2A, RYBP, S100A14, SACK1E, SAMD14, SAMD4A, SAMD4B, SAMHD1, SAR1A, SARDH, SARM1, SBDS, SBK1, SBNO2, SBSPON, SCAMP2, SCAMP4, SCAMP5, SCARA3, SCARB1, SCARB2, SCD5, SCIMP, SCN2B, SCN4B, SCNN1G, SCO1, SCRN1, SCUBE2, SCYL1, SDC1, SDC3, SDC4, SDCBP, SDCBP2, SDHC, SDK1, SDR42E2, SDSL, SEC61A2, SEC63, SEMA3F, SEMA4D, SEMA4F, SEMA6A, SENP2, SERPINB9, SERPIND1, SERPINE1, SETD1A, SETD7, SETDB1, SEZ6L, SEZ6L2, SFRP1, SFXN4, SGCA, SGPL1, SGPP2, SGSM1, SGTA, SGTB, SH2B3, SH2D5, SH2D6, SH3BP5, SH3BP5L, SH3PXD2B, SHE, SHF, SHISA2, SHISA5, SHTN1, SIAH2, SIDT2, SIGMAR1, SIMC1, SIPA1L1, SIRPB1, SIRT6, SLAMF7, SLAMF8, SLC15A3, SLC16A3, SLC16A5, SLC16A6, SLC16A7, SLC16A9, SLC19A1, SLC19A2, SLC1A5, SLC22A15, SLC22A7, SLC25A1, SLC25A15, SLC25A22, SLC25A25, SLC25A29, SLC25A38, SLC27A4, SLC29A1, SLC29A4, SLC2A3, SLC2A6, SLC30A2, SLC30A8, SLC31A2, SLC34A2, SLC35A5, SLC35B2, SLC35B3, SLC35E1, SLC35F2, SLC35F6, SLC36A1, SLC37A2, SLC38A10, SLC38A3, SLC39A1, SLC39A13, SLC39A14, SLC39A3, SLC39A9, SLC44A1, SLC45A3, SLC4A7, SLC5A12, SLC5A6, SLC68A1, SLC6A12, SLC6A4, SLC7A7, SLC8A3, SLC9A1, SLIT1, SLU7, SMAD2, SMAD9, SMAP1, SMAP2, SMARCA4, SMARCD3, SMG9, SMO, SMOX, SMPD4, SMTNL2, SMUG1, SMURF1, SMYD5, SNAP23, SNAP29, SNAP47, SNPH, SNRNP40, SNRPG, SNTB1, SNU13, SNX15, SNX21, SOAT1, SOCS2, SOD2, SORBS1, SORD, SOX7, SOX9, SPC25, SPECC1L, SPEF1, SPIDR, SPINDOC, SPIRE2, SPO11, SPON1, SPOP, SPPL2B, SPPL3, SPRTN, SPSB2, SPSB4, SPTB, SQSTM1, SRD5A1, SRD5A2, SRF, SRFBP1, SRGAP3, SRM, SRP72, SRPRA, SSBP2, SSPN, SSUH2, ST3GAL1, ST3GAL4, ST6GAL1, ST6GALNAC2, ST8SIA4, STAB1, STAC2, STAC3, STAMBP, STARD5, STAT5B, STC2, STIM1, STING1, STK24, STK35, STK38, STK38L, STK4, STMN4, STN1, STOML1, STOX2, STRIP2, STX11, STX16, STX17, STX1A, SULT1C3, SULT1C4, SUMF1, SUPT7L, SUSD1, SUSD6, SV2A, SV2B, SWAP70, SYDE1, SYF2, SYK, SYNC, SYNE2, SYNGR1, SYNGR3, SYNJ2BP, SYNPR, SYT1, SYT13, SYT2, SYT7, SZT2, TACO1, TADA1, TAF12, TAF5L, TAGAP, TAPBPL, TARS3, TAX1BP1, TBC1D1, TBC1D10B, TBC1D14, TBC1D17, TBC1D30, TBCEL, TBKBP1, TBX2, TCAP, TCEA1, TCP1, TCP11L1, TCTN3, TEC, TENT4A, TEPSIN, TET1, TFB1M, TFCP2L1, TFEB, TFRC, TGFBRAP1, TGM2, THAP5, THAP6, THBD, THBS2, THRB, THUMPD3, THY1, TIAM2, TIGAR, TIMCC, TIMELESS, TIMM44, TIMM9, TINAGL1, TM2D2, TM9SF4, TMBIM6, TMCC2, TMCO6, TMEM101, TMEM106A, TMEM129, TMEM132B, TMEM134, TMEM138, TMEM140, TMEM151B, TMEM169, TMEM191B, TMEM214, TMEM216, TMEM218, TMEM237, TMEM248, TMEM259, TMEM38A, TMEM44, TMEM54, TMEM59L, TMEM63A, TMEM63B, TMEM80, TMEM86B, TMEM87A, TMEM9, TMEM9B, TMOD1, TMUB1, TNFAIP1, TNFAIP3, TNFRSF19, TNFSF10, TNIP1, TNK2, TNNC2, TNPO2, TNXB, TOMM20, TOMM40L, TP53I11, TP53I13, TP53INP1, TP53INP2, TPCN2, TPRA1, TPST1, TRAF2, TRAF3IP3, TRAK1, TRAPPC12, TRAPPC9, TRERF1, TREX1, TRIM26, TRIM27, TRIM31, TRIM35, TRIM37, TRIM46, TRIM62, TRMT10B, TRNT1, TRPC4AP, TSC2, TSHZ2, TSPAN1, TSPAN17, TSPAN5, TSPAN9, TSPOAP1, TST, TTC28, TTC39A, TTC5, TTC9, TTL, TTPAL, TTYH2, TUBB, TUBGCP3, TUFT1, TUSC2, TXNIP, TXNRD1, TYK2, TYRO3, TYSND1, UBALD1, UBALD2, UBAP1, UBE2D4, UBE2G2, UBE2I, UBE2L6, UBE2QL1, UBE3B, UBE4A, UBLCP1, UBQLN1, UBQLN4, UBR7, UBTF, UBXN6, UBXN8, UCK1, UCP3, UHRF1, ULK1, ULK2, UNC119B, UNKL, UQCC2, UQCRFS1, URB2, URGCP, URM1, USB1, USP12, USP13, USP2, USP20, USP24, USP30, USP36, USP40, USP46, USP5, VASH1, VAT1, VAT1L, VAV2, VCAN, VCL, VDAC1, VDR, VEGFA, VIPR1, VLDLR, VPS18, VPS33A, VPS35, VPS37B, VPS37C, VPS39, VPS53, VPS9D1, VRK3, VSIG10, VSTM2A, VTA1, VWA5A, WDR19, WDR26, WDR45B, WDR5, WDR77, WDR82, WDR83, WFDC1, WHRN, WIPF2, WIPI2, WIZ, WLS, WNK1, WNT2, WNT4, WNT5A, WNT7B, WNT9A, WRAP73, WRNIP1, XIRP1, XIRP2, XKR6, XPC, XPO7, YPEL3, YWHAG, ZBTB17, ZC3H4, ZC3HAV1L, ZDHHC14, ZDHHC20, ZDHHC22, ZDHHC7, ZFAND2A, ZFP64, ZFTRAF1, ZFYVE1, ZFYVE26, ZFYVE27, ZIC4, ZMYM5, ZNF250, ZNF263, ZNF346, ZNF366, ZNF384, ZNF385A, ZNF385C, ZNF397, ZNF398, ZNF410, ZNF48, ZNF541, ZNF571, ZNF583, ZNF609, ZNF629, ZNF641, ZNF706, ZNF71, ZNF76, ZNF829, ZSCAN12, ZSCAN31, ZSWIM4, ZSWIM5, ZSWIM8, ZXDC, ZZZ3

Column: Data_Sheet_7.XLS-Signaling_pathways-Unnamed_12
Genes (76): ABL1, ACVR1B, ADAM19, AMHR2, ANAPC15, APH1A, BMP1, BMP3, BMP6, BMP7, BMPER, BMPR2, CDC20, CDC25B, CDC37L1, CDC5L, CDCA5, CDK4, CDK6, CREB3L3, CTNND1, CUL2, DLL4, DTX2, DTX4, DVL3, E2F1, E2F3, E2F5, E2F7, EIF1, EIF2B1, EIF2S1, EIF4A3, EIF4EBP1, EIF5B, FZD6, FZR1, GADD45B, GADD45G, GDF11, HDAC3, HDAC4, IGF1, IGF1R, IGFBP5, JAG1, KAT7, LFNG, MAML1, MAML3, MCM2, MCM3, MCM3AP, NOTCH3, NUMBL, PIK3C2B, PIK3CG, PIK3IP1, PIK3R1, PIK3R5, RBPJ, RPS6KA2, RPS6KC1, SMAD2, SMAD9, TGFBRAP1, ULK1, ULK2, VEGFA, WNT2, WNT4, WNT5A, WNT7B, WNT9A, ZBTB17

Column: Data_Sheet_8.XLS-miRNA_and_TFs-TF_1
Caption: were identified among the 2,505 DE mRNAs. These TFs are targeted by 38 miRNAs (**Supplementary File S8**)  miRNA-TF interactions identified during the prenatal muscle development  Click here for additional data file
Genes (89): ARID3A, ARID5A, ARID5B, ATF3, BACH2, BAZ2A, BHLHE40, CDC5L, CDIP1, CEBPD, CERS2, CERS4, CREB3L3, CSDC2, CUX2, DMRT2, DPF2, E2F1, E2F3, E2F5, E2F7, EBF3, ESRRA, FOS, FOXJ1, FOXK2, FOXP4, GATA2, GLI2, GRHL2, GTF2I, GTF3A, HEY2, HINFP, HIVEP2, HMGA1, HNF4A, HOXB9, HSF5, IRF1, IRF2, IRF5, KAT7, LHX6, MEF2D, MLXIP, MSC, MYCN, MYOD1, NFAT5, NR1H2, NR2F1, NR2F2, NR2F6, NR3C1, NR4A2, NRF1, PPARD, PRDM15, PRRX2, RARG, RCOR2, RELA, RORA, RREB1, SETDB1, SMAD2, SMAD9, SOX9, SRF, STAT5B, TFCP2L1, TFEB, THRB, UBTF, WIZ, ZFP64, ZIC4, ZNF263, ZNF366, ZNF384, ZNF397, ZNF410, ZNF48, ZNF629, ZNF829, ZSCAN12, ZXDC, ZZZ3

Column: Data_Sheet_10.XLS-Gene_primers-Gene_name
Caption: normalized to that of GAPDH. The primers used in this study are shown in **Supplementary File S10**  Lists of the primers used in this study  Click here for additional data file
Genes (45): BMP3, BMP7, EGF, ENO3, FABP1, FABP7, FGF14, FGFR2, GAPDH, HDAC4, HHAT, HK1, IGFBP2, LBX1, LDHB, LIPE, MAML1, MEF2A, MEF2C, MEOX2, MSTN, MSX1, MYF6, MYH6, MYL1, MYL7, MYOD1, MYOG, NFAT5, PAX2, PAXBP1, PDK4, PIK3IP1, PPARD, PPARG, SIM2, SIRT1, SPP1, SRF, STMN1, TPM1, TPM2, UCP3, VIM, WNT5A

Column: Data_Sheet_4.XLS-mRNA_qPCR-Gene_name
Caption: metabolism were depicted in heatmaps (Figures 3B,C), and critical genes were validated by qPCR (**Supplementary File S4**)  Q-PCR validation of RNA/miRNA sequencing data. The results are presented by fold changes of transcript abundance in muscle samples. For the NE35 sample, the fold change in gene/miRNA expression relative to the NE35 equals one, by definition. For each row, different superscript letters indicate a statistically significant difference (P < 0.05) in gene expression (Q-PCR) among different groups  Click here for additional data file
Genes (44): BMP3, BMP7, EGF, ENO3, FABP1, FABP7, FGF14, FGFR2, HDAC4, HHAT, HK1, IGFBP2, LBX1, LDHB, LIPE, MAML1, MEF2A, MEF2C, MEOX2, MSTN, MSX1, MYF6, MYH6, MYL1, MYL7, MYOD1, MYOG, NFAT5, PAX2, PAXBP1, PDK4, PIK3IP1, PPARD, PPARG, SIM2, SIRT1, SPP1, SRF, STMN1, TPM1, TPM2, UCP3, VIM, WNT5A
